Gene lists read by software from the paper's tables and supplementary files (Rummagene). Names were converted to human gene symbols, whatever the organism studied; row order is not kept.

Genes (7): CLDN1, CLDN3, HPRT1, OCLN, SLC2A2, SLC2A5, SLC5A1
Column: MNFR-62-na-s001.docx-0-Gene; MNFR-62-na-s001.docx-1-Mean_Ct
Caption: Supporting Information  Click here for additional data file

Paper: PMC6001447
